Paper: PMC11006532
Source: Rummagene, which extracts columns of genes from supplementary tables. Genes are given as human symbols even where the study used another organism, and not in the table's order.

Column: NIHMS1980899-supplement-1.pdf-7-Gene_Name
Genes (6): TNF CCL4 IL6 HPRT1 CCL3 CCL5
